Paper: PMC12534324
Gene lists read by software from the paper's tables and supplementary files (Rummagene). Names were converted to human gene symbols, whatever the organism studied; row order is not kept.

Column: 10585_2025_Article_10377.nxml-Table_4-Unnamed_4
Genes (7): SNAI1, WASF3, SNAI2, ZEB1, TPM1, RHOA, CDH1
